Paper: PMC9112486
Source: Rummagene, which extracts columns of genes from supplementary tables. Genes are given as human symbols even where the study used another organism, and not in the table's order.

Column: MSB-18-e10823-s003.xlsx-Table_EV10-gene_with_pSNVs
Caption: P = 0.078 as well three genes with COVID‐19 risk associations (Fig 5E, Dataset **EV10**)  Dataset EV10  Click here for additional data file
Genes (215): FAM53C, FAM117A, ARHGEF2, FASN, SMARCC1, PMS2, ETV3, RASSF8, STK11IP, CCDC86, C2CD5, PACSIN3, PTPN14, NUMA1, USP32, MCMBP, PHLDB1, PACS1, UBR5, RUNX1, THRAP3, SYNJ2, ARHGAP23, LIMCH1, ARL6IP6, NSD1, HCFC1, KIAA1671, TCP11L1, PLEKHG3, SAFB2, KIFAP3, SACK1H, MTDH, SAFB, PSMA3, PDS5B, ZNF672, CHAF1B, NEO1, EIF4B, KPNA6, MCM4, DTL, BABAM1, FOSL2, PTPN13, MTA2, RALY, PLEKHH2, PCBP1, MAP2K3, FLNB, RSF1, BRAF, SPP1, CDK5RAP2, KAT5, GIT2, NCBP3, KTN1, MPHOSPH8, BAZ1B, IRF2BP2, SNTB1, ANP32B, SUN2, RIF1, RALGPS2, RUBCN, TNS2, PHACTR4, IFT54, AJUBA, COPA, SUPT6H, JMJD1C, RNASEH1, PCBD1, MAPRE3, ARMCX5-GPRASP2, TPR, HMGA1, SNX2, EML4, ATP13A3, MEPCE, DDX54, BRD1, ARHGAP5, MRPS16, LEMD2, RFC1, BMPR2, ZHX3, ANKIB1, MVP, ABCF1, TOM1, WDHD1, CCZ1B, PRR35, ERC1, ANLN, ANXA2, KIF23, PCM1, ZMYM4, AKAP12, CPSF3, NADK, KLC2, DSN1, ALDH1A1, BCLAF1, MSH6, DDA1, GPRASP2, RPL28, CD2AP, FOXK1, ENO1, MTUS1, EAPP, ZC3HAV1L, GIGYF2, SYNPO, RANBP2, IWS1, KIF13B, CDK11A, NCK1, IKBKB, MBD4, ABR, RBM15B, DNM1L, DST, PGRMC1, HDAC1, XRN2, TP53BP1, ACAP2, NCOR2, RPS6KB1, CDC6, PARP4, BRWD1, LEO1, TNRC6C, PARD6B, HNRNPU, DNTTIP2, NCOR1, FRA10AC1, STK10, TUBGCP5, LYAR, LRCH4, SIN3A, RPS16, TAF12, CDC23, NUP214, TOR1AIP1, BCL2L13, DNAJC19, RRN3, DARS1, EIF5B, LARP4B, STK17A, FILIP1L, SSH2, MTFR1L, ZFP36L1, TSSC4, BCKDK, SIPA1L3, GOLGB1, DDX24, TRIM25, MZT2A, STX4, RAB11FIP2, DYNC1LI2, TMEM131, PPP1R12A, FRMD4A, HNF1B, RAPGEF1, MYH9, TSC2, ADD3, FAM53A, UCKL1, RPL29, PKP4, NHSL3, SMARCAD1, PDE8A, VAMP4, MARK2, MCM6, KIF3B, ZEB1, H4C16, ZFC3H1, FHIP1B, MYCBP2, RBM26, NCAPH, METTL1, RALGAPA2, ZNRF2

Column: MSB-18-e10823-s011.xlsx-Table_EV9-gene_symbol
Caption: pSNVs associated with human disease in the ClinVar database (Landrum et al, 2020) (Dataset **EV9**)  Dataset EV9  Click here for additional data file
Genes (42): PLEC, SQSTM1, APC, RUNX1, NBN, FLNB, COPA, JMJD1C, MCM4, RAF1, ARFGEF2, RANBP2, SETD2, DKC1, SLC25A46, TOR1AIP1, NSD1, DNMT1, FLCN, LMNA, HNF1B, MSH6, BRAF, KIF1A, LMNB2, BMPR2, NF1, SUN2, TSC2, KIF1C, RECQL4, DONSON, FLNC, FLNA, MYLK, SYNE1, HCFC1, TTC7A, TCOF1, VCL, PMS2, XPC

Column: MSB-18-e10823-s011.xlsx-Table_EV9-ptm_kinase
Caption: pSNVs associated with human disease in the ClinVar database (Landrum et al, 2020) (Dataset **EV9**)  Dataset EV9  Click here for additional data file
Genes (8): CSNK2A1, AURKB, CDK1, BRAF, PRKACA, AKT1, CDK2, SGK1

Column: MSB-18-e10823-s010.xlsx-Table_EV3-gene; MSB-18-e10823-s005.xlsx-Dataset_EV1-gene_symbol
Caption: (FDR < 0.1), collectively including nearly one third of all pSNVs (Fig 2A, Dataset **EV3**)  Dataset EV3  Click here for additional data file
Genes (693): CCDC6, PAPOLG, NADK, CARHSP1, KAT5, PCBD1, CRTC3, H4C2, TNRC6C, TBC1D4, SAMD4A, CEP43, TMX1, RAF1, EHD4, NUP35, PARD6B, PLEKHG3, PHRF1, NUP214, SLC4A2, PPP1R12A, RREB1, SH2D4A, ANLN, TRIM24, DFFA, SGPP1, HUWE1, CYFIP1, RALGAPA2, MZT2A, SIN3A, SGTA, GIT2, LEMD2, STK10, ZFAND3, TCP11L1, PACRGL, FASN, DONSON, UBAC1, POLR2A, ARHGAP1, BAG4, SCRN2, TANC1, ATG9A, DENND4C, FILIP1L, CIT, KMT2D, KATNA1, MRPS16, PAK4, RPL28, STT3B, ZNF622, HNRNPU, C1orf52, PPIL4, TTC7A, CCDC61, SRRM1, CDK13, LRCH4, DNMT1, EPB41L3, UNC13B, MPHOSPH8, NUP107, MTUS1, ANP32D, ZC3HC1, SH3KBP1, VPS35, TRIM28, ZNF672, TBC1D2, XRN2, RASSF8, FLCN, CHD1, FLNA, NEO1, DMTN, HDAC1, LMNB2, EPB41L2, SNAPIN, SACK1G, ZMYM4, PACS1, HSP90AB1, PACSIN3, ADD3, PRPF40B, DDX39A, BRPF1, THRAP3, NCK1, COBLL1, KIFAP3, PRP4K, EEF2K, DGCR8, DBN1, SAV1, PSMF1, NOLC1, SYNRG, BRAF, ZHX3, RABGEF1, EIF4B, OSBPL3, PTK7, RSF1, INTS10, SAFB, CD2AP, ARFGAP3, ZDHHC23, DDA1, HNF1B, TOM1, PRKAR2A, SLAIN2, CPSF3, TRIO, RHBDF2, KMT2B, MID1, H1-2, DPYSL3, SSB, H4C8, SVIL, FAM110A, PLEC, ARFGEF1, USP39, H4C11, DDX24, SNRK, DYNC1LI2, SYAP1, UPF1, MET, PKN1, KCTD3, HSPBP1, SLC25A46, NBN, HABP4, ENO1, MFF, NCOR2, PRKACG, AKR1B1, ZNF22, MPHOSPH10, OSTF1, UBR5, BYSL, OSBP, SMC4, NSMCE4A, CDC42SE1, PDS5B, BCL2L13, TNS2, DDX18, VGF, CXADR, C9orf78, PIEZO1, ETV6, CDK11A, MEPCE, ZFP91, CHAF1A, DNM1L, EPS15L1, SNTB1, H4C13, WDR70, EIF4G1, PANK2, IWS1, CDK12, MBD1, SRBD1, AUTS2, ABCF1, ARHGAP29, ERC1, RPL29, RALGAPA1, PRR14, DEPDC1B, RCC2, UTP20, XPC, ARHGEF28, ANP32B, ZEB1, MYH9, PTPN12, SPIRE1, KIF23, BCL9L, LEO1, SYNE1, YAP1, GPRIN1, LARP4B, EHMT2, CTTN, MAP7D3, ZBTB7A, KIAA0930, KTN1, DPF2, WDR91, MAP1S, CHAMP1, SYMPK, DDX54, KPNA6, ACIN1, DKC1, ZYX, RMDN3, PRKAB1, RACGAP1, DDX23, PTPRU, DSN1, ADGRE5, SPECC1L, SPP1, RERE, POLDIP3, MED1, TOR1AIP1, FRMD4A, SMARCC1, GIT1, ALYREF, SRCAP, ELAC2, FLII, TSC2, DGKQ, EPB41L1, RASL11A, RBM15B, LUZP1, SPTBN1, STX4, ADD1, SORBS1, TBC1D1, PIKFYVE, TFPT, CFDP1, ARFGEF2, VAMP4, RALGAPB, SCAF1, HECTD1, HCFC1, PSIP1, KDM1A, CLASP2, LYST, PPIA, MRPS31, REEP4, DOCK9, DTL, ZNF638, STK11IP, SAFB2, CHD3, RAPGEF1, FRMD6, MADD, CLIP2, LARP7, MZT2B, PARP4, SACK1H, RAI14, PUS1, SH3BP4, FNBP1, GCFC2, NCAPH, UCKL1, SYNE2, LYAR, SF3B2, PHKA1, ABLIM1, POLR3E, BOD1L1, H4C16, GBF1, IKBKB, RBMS1, RFFL, EIF2A, INPP5E, RGL2, ELF1, STARD13, AKT1S1, MYL12A, CCZ1B, RAB11FIP2, HDAC4, BRD1, EDC4, IRF2BP2, OPTN, MDC1, HSPB1, STK17A, SNX2, TRIM25, NUCKS1, ATXN2L, NCOR1, SNIP1, ANXA2, USP6, ARRB1, NOPCHAP1, ALDH1A1, TRIM5, MTA3, CEP170, SLC7A6OS, PCM1, MVP, NIPBL, PHLDB1, TNFAIP3, SON, ACAP2, BMPR2, CCDC86, RBL1, PFKL, MCM6, EIF2AK4, ANAPC1, RBM7, FNDC3B, BCL2L12, RUBCN, USP14, FAM76B, RBM25, ARHGEF2, ZNF318, KDM2B, TNS3, GTPBP4, JPH1, MSH6, KIAA1143, RBM15, ABR, PHACTR4, NF1, NPM1, VIM, MED14, BRWD1, NKTR, SZRD1, MAP3K7, TNS1, SETD2, CHAF1B, RIF1, COPA, NMD3, ID2, CDC6, SNTB2, FIP1L1, TP53BP1, ABI2, TPR, HS1BP3, HJURP, N4BP1, ALB, ANKLE2, IGF2R, RPS20, NEK9, EAPP, SRRT, C2CD2L, PLEKHA5, PCBP1, TJP2, OSBPL10, CDC23, CCNH, SRP14, TSSC4, ING5, KIF3B, SUPT6H, ZFP36L1, RALGPS2, SSH2, FAM53C, MDM4, ZMYND8, CYB5B, MSI1, ABCC4, MICAL3, MARK2, TMEM131, PKMYT1, ZFC3H1, WDR77, KIF13B, CNOT12, FLNB, CLTC, NEDD4L, RPS6KB1, MYLK, SLC16A1, MAST2, KLC2, PTGFRN, WDR59, SCRIB, BCLAF1, MFAP1, RUNX1, ABL1, BAZ1A, CAMSAP1, CD2BP2, SPIRE2, DDX55, TNFAIP1, SUDS3, TRIP12, HOMER3, NHSL3, HTT, FOXK1, MCM7, RBM34, KIF1A, INCENP, MTMR2, BABAM1, ACSS2, EGFR, MNAT1, POP1, TIMELESS, RANBP2, TBC1D9B, PPIG, MAP2K3, PGRMC1, SPEN, HMGN1, NAP1L1, OGFR, ZNF444, ASAP1, PCF11, RALY, NCAPG, LMNA, WDR20, ATN1, PKP4, SEC61B, GIGYF2, PHF2, UNK, RRN3, ETV3, ARHGAP23, MKI67, EML4, STK3, RNF213, GOLGB1, NME2, ARHGAP39, NCOA1, SHROOM2, PNN, KIAA1671, ARHGAP5, SH3RF1, SUN2, ZC3HAV1L, HNRNPM, NUMA1, JMJD1C, PTPN21, SMARCAD1, ATP13A3, KRT18, AFAP1, CENPF, TRAFD1, PTPN13, RSL1D1, MYO18A, H2BC11, PLEKHA2, HNRNPUL1, PI4KA, FOSL2, NME1, TCOF1, SQSTM1, MAP1B, UBE4B, CDK7, SYNPO, GPATCH8, USP32, MYH10, ZDHHC5, LIMCH1, MYCBP2, WBP11, TAF12, KIF1C, FLNC, ULK1, EIF5B, ERCC5, ARL6IP6, ABCC3, WDR55, LIG1, MAGED2, YEATS2, TUBGCP5, MAPRE3, RBBP6, ATP13A1, RBM26, CCNL1, SRRM2, SMTN, LRWD1, MCMBP, AKAP11, RPA1, SUV39H2, TBC1D14, CDK5RAP2, GNL3L, SPAG9, ZNF687, DNAJC17, PMS2, SYNJ2, BUB1, SH3BP5L, AMBRA1, BCKDK, MIB1, COIL, SLIRP, ARMCX5-GPRASP2, NCOA3, PSMA3, TJP1, ATRX, YTHDC1, PRR35, RFC1, AHSG, GPRASP2, AKAP13, MLF2, FRA10AC1, SPICE1, PDE8A, ZNF609, RNF169, TRIM47, ANKIB1, USP24, RNASEH1, NAV3, PHLDB2, METTL1, PTPN14, BUD13, C2CD5, NCAPH2, H1-3, ATRIP, NOP56, KIAA1217, FHIP1B, BAZ1B, HIRIP3, BCAS3, TTC28, WDHD1, MTA2, KANK2, DNTTIP2, FUBP1, AKAP12, VCL, CCAR2, MVB12A, CCT4, DNAJC19, DCAF15, CPSF2, PSMD11, ACLY, SCAF11, SLC26A6, PKN2, MTFR1L, SMG8, CAMSAP2, ZC3H14, EIF4ENIF1, DBNL, HMGA1, CBX8, NCBP3, MBD4, DST, BOP1, MICALL1, RPS16, RANBP10, KBTBD11, PLEKHH2, SRSF11, FAM117A, DARS1, EZH2, FAM53A, HDGF, PLEKHA7, RPL22L1, NSD1, MASTL, RBM12B, APC, EIF5, RNPC3, PPP1R18, ITSN1, PGLS, RECQL4, SOBP, PSMB5, MTDH, PROSER2, ZNRF2, MPRIP, TLN1, RBMX2, CEBPZ, SIPA1L3, REPS1, DDX42, IFT54, MCM4, AJUBA

Column: MSB-18-e10823-s006.xlsx-Table_EV6-mut_gene
Caption: families, when selecting the most high‐scoring kinase family for every pSNV (Fig 4C, Dataset **EV6**)  Dataset EV6  Click here for additional data file
Genes (54): MKI67, PTPRU, SLC4A2, TCOF1, FNDC3B, EPB41L1, SRRM2, ZC3H14, ZDHHC23, BCLAF1, PDS5B, NUMA1, RNF213, TRAFD1, SYMPK, RRN3, RREB1, ARHGAP39, PLEC, AKAP12, RGL2, PAK4, DGKQ, TNRC6C, ANP32D, MPHOSPH10, SLIRP, EIF4B, SRRT, FAM76B, CEP170, ZFP91, ARHGAP1, HS1BP3, SRRM1, JPH1, PSMB5, DENND4C, BOD1L1, RHBDF2, LMNB2, KIF1A, INCENP, KLC2, WDR91, KANK2, SLC25A46, UTP20, ARFGEF1, PPP1R18, JMJD1C, MAP7D3, TOM1, TNS2

Column: MSB-18-e10823-s006.xlsx-Table_EV6-kinase_pwm
Caption: families, when selecting the most high‐scoring kinase family for every pSNV (Fig 4C, Dataset **EV6**)  Dataset EV6  Click here for additional data file
Genes (32): AURKA, CDK6, AKT1, DYRK1A, ATR, PDPK1, MAPK3, MAPK9, CDK1, MAPK13, CHEK1, DYRK2, MAPK8, CDK5, CSNK1A1, PRKACA, MAPK14, CDK2, PLK1, CSNK2A2, PRKD1, TBK1, JAK1, GSK3B, PRKCA, PRKDC, NEK6, ATM, MAPK11, CSNK1E, MAPK1, PAK1

Column: MSB-18-e10823-s004.xlsx-Table_EV7-gene_symbol
Caption: ten pSNVs that associated with COVID‐19 phenotypes (restricted FDR < 0.1) (Fig 5A, Dataset **EV7**)  Dataset EV7  Click here for additional data file
Genes (10): PLEKHG3, ZC3HC1, SLC4A2, STARD13, PSMF1, EPS15L1, CENPF, ARFGEF2, PRR35, MPHOSPH8

Column: MSB-18-e10823-s007.xlsx-Table_EV5-symbol_B
Caption: to understand the functional context of the top genes with pSNVs (Fig 3A, Dataset **EV5**)  Dataset EV5  Click here for additional data file
Genes (72): EIF4B, MAP7D3, PAK4, DDX24, THRAP3, EPB41L1, GSK3B, MFF, PRKD1, MELK, RPS6KB1, SGK1, H1-2, AURKA, ATG9A, AURKB, MICAL3, PCM1, CDK1, LARP4B, JPH1, RPS6KA1, SRRM2, MAPKAPK2, TNS1, MPHOSPH10, TBC1D4, BUD13, TNS2, PRKACA, ACIN1, CHEK2, LMNB2, TRIM28, PFKL, MAST2, AKT1, ARHGAP1, FNDC3B, MZT2A, PIEZO1, TLN1, DARS1, FASN, RIF1, MPHOSPH8, RBM34, INCENP, NUMA1, TBC1D1, PRKD2, MKI67, TMEM131, ZNF318, NAV3, PDS5B, DENND4C, PTPRU, KANK2, AKT2, ARFGEF1, CNOT12, MSH6, NCOR2, MAP1S, PLEC, CDK2, SLIRP, SUN2, CHEK1, SYAP1, ARHGEF28

Column: MSB-18-e10823-s008.xlsx-Table_EV2-gene_symbol
Caption: or losses of kinase binding at the phosphosites (MIMP posterior prob > 0.5) (Dataset **EV2**)  Dataset EV2  Click here for additional data file
Genes (325): PSMD11, C9orf78, MPRIP, TNS2, DDX54, ACIN1, TRIM24, SLC7A6OS, RNASEH1, GBF1, RFFL, LARP7, HABP4, ETV6, SQSTM1, MAP7D3, ZMYND8, RGL2, NOP56, PTPN12, SSB, BCL2L12, THRAP3, CYB5B, CDK12, CIT, MYLK, DENND4C, BRPF1, MPHOSPH10, TRIM5, PARP4, SPP1, ZNF638, BCLAF1, MCM7, UBAC1, MAST2, AFAP1, MPHOSPH8, SNTB1, INPP5E, HMGA1, NCOR2, CHAMP1, INCENP, TAF12, FAM76B, IWS1, ZYX, EIF4B, SNX2, SYAP1, DARS1, MBD4, SOBP, BAZ1A, BCL2L13, ARFGEF1, LARP4B, YTHDC1, SRRT, ACSS2, PHLDB2, CBX8, PLEKHH2, SRSF11, CCDC86, SCAF1, LYAR, SYMPK, DST, EPB41L1, SACK1H, FASN, CRTC3, ZFP91, PDE8A, MZT2A, ELAC2, CNOT12, LMNB2, SH3RF1, NEO1, ZC3H14, JMJD1C, UCKL1, RBMS1, HS1BP3, PFKL, TNS1, MDM4, ADGRE5, SUDS3, CDK13, RACGAP1, MYH9, RMDN3, RSF1, SLC25A46, TNS3, COBLL1, STK17A, BUB1, ERCC5, CD2BP2, MAP3K7, MFF, NMD3, BOD1L1, RIF1, MBD1, CHD1, RNF169, ARFGAP3, PRR14, FNDC3B, UNC13B, KANK2, PHACTR4, SMG8, EEF2K, ANP32D, HSPB1, ZNF318, PSIP1, ARHGEF2, SH2D4A, LRWD1, ELF1, DGKQ, LUZP1, CCT4, CDC42SE1, DFFA, MARK2, GIT2, MCM4, MKI67, RPS20, PHLDB1, TJP2, SYNE1, BUD13, ARHGAP23, RHBDF2, ARHGEF28, RCC2, NAV3, TOM1, BAZ1B, TBC1D1, FAM117A, HDAC1, CENPF, H1-2, ZHX3, PSMB5, BAG4, FLNA, PROSER2, KDM2B, FLCN, CAMSAP1, VCL, PCM1, ATRIP, NUMA1, FOSL2, ACAP2, WDHD1, EIF4G1, WDR55, KIF1A, HCFC1, NCBP3, TRIM28, JPH1, ID2, SIPA1L3, PRKAR2A, RALGAPA2, PDS5B, ITSN1, IFT54, ABCF1, NCOA1, ZFC3H1, SRRM2, AKAP12, DDX24, MSH6, NCAPG, CLASP2, HIRIP3, PCF11, PTPN13, HJURP, FLNB, RBM7, MICAL3, PTPRU, CCAR2, PIEZO1, PRR35, NBN, DEPDC1B, PRKAB1, NSMCE4A, FAM53A, MICALL1, WDR91, RNF213, OSBPL3, MSI1, ULK1, SMTN, MADD, CCNH, KBTBD11, NUP107, RBBP6, ANKLE2, CLIP2, PHRF1, NCOR1, ANXA2, CEP170, SNIP1, RASL11A, TBC1D4, PTPN21, AMBRA1, COPA, HNRNPM, KRT18, WDR59, ATP13A1, VAMP4, CHAF1A, RRN3, KIFAP3, ABCC4, RBM34, ARHGAP1, BABAM1, NCAPH, PPIG, MID1, RBM15B, FRMD6, PLEC, EAPP, SLIRP, ZMYM4, CDC23, OGFR, WDR70, ZNF609, FUBP1, CHAF1B, SGPP1, SRRM1, BCAS3, KIAA1217, PUS1, PIKFYVE, DBN1, SLC4A2, PKMYT1, KIF1C, H1-3, SH3BP4, PRP4K, TMEM131, SUN2, ZDHHC23, REEP4, POLDIP3, ATP13A3, SCRN2, TBC1D2, CCZ1B, STK11IP, ARHGAP29, EIF2AK4, ATG9A, XRN2, TCOF1, IGF2R, SACK1G, IRF2BP2, FHIP1B, KLC2, SORBS1, GTPBP4, TLN1, FLNC, LIG1, EPB41L2, UTP20, PPP1R18, FNBP1, KIF3B, PLEKHG3, ANLN, MRPS16, TRAFD1, VGF, TNRC6C, RREB1, ARHGAP39, PAK4, SAFB, MAP1S, SMARCC1, ARHGAP5, MYO18A, SUV39H2, ADD3, FLII, ABR, POLR2A, TMX1, SNRK

Column: MSB-18-e10823-s008.xlsx-Table_EV2-kinase_pwm
Caption: or losses of kinase binding at the phosphosites (MIMP posterior prob > 0.5) (Dataset **EV2**)  Dataset EV2  Click here for additional data file
Genes (99): CSNK2B, RPS6KB1, CAMK2B, NEK6, CSNK1D, NEK9, MAP3K5, CAMKK1, PRKACA, STK11, LRRK2, CHUK, DAPK3, CSNK2A1, PDK1, PRKCQ, AKT1, MARK2, ATM, TGFBR2, CAMK2A, CSNK1A1, PRKCH, PRKCZ, CHEK2, PRKG1, GSK3B, AURKB, PRKCI, PAK1, PRKAA2, PRKCD, MAPK9, ROCK2, MAPK7, CDK9, MARK1, MAP3K8, TTK, CHEK1, MAPK12, CSNK2A2, PRKCE, PRKAA1, CAMK4, MAPK11, CDK2, CDK3, TBK1, IKBKB, DYRK1A, MAPK13, PDPK1, TRPM7, SRPK1, RPS6KA1, CDK4, MAP2K1, CAMK1, GSK3A, CSNK1E, PLK2, CAMK2G, HIPK2, CDK6, AURKA, PAK2, MKNK1, PLK1, PRKDC, PRKD1, PRKCG, PIM1, GRK2, IKBKE, MAPK1, AKT2, ROCK1, PRKCB, PKN1, PAK4, MAPKAPK2, MAPK3, CDC7, SGK1, CDK5, MTOR, CDK1, MAPK8, MAPK14, DYRK2, RPS6KA5, RPS6KA3, ATR, PRKCA, MAPK10, PLK3, JAK1, CDK7
